Paper: PMC9175091
Source: Rummagene, which extracts columns of genes from supplementary tables. Genes are given as human symbols even where the study used another organism, and not in the table's order.

Column: biomedicines-10-01191.nxml--Human_Ortholog
Caption: induced by treatment. Figure S5C depicts the breakdown on up- vs. downregulated discriminant genes. **Table 3**  Modulation of the top 1000 fatty liver disease genes in the liver of NASH rats. VEH: group of NASH rats receiving sham gavage (vehicle); CON: group of NASH rats receiving the 9-strain bacterial consortium daily; FMT: group of NASH rats receiving fecal microbiota transplantation from control lean rats (1× transplantation followed by sham gavage)HSPA1B, HSPA1AHSPA8HSPH1PIRSDF2L1DNAJB9PRDX1HSPA5SULT2A1DUSP6CALRPNRC1CDC42SLC40A1LITAFATP2A2SLC10A1PDIA3IDH1SLC39A8APOEMAOACTSBPSMB4CCND3DPP4ALDOACTSDRAC1ENPP1CALM1SDC2AKT1ABCG2ATMINHBAABCC5VEGFAEGFTHRSP
Genes (39): CDC42, AKT1, THRSP, PSMB4, ATM, HSPH1, CTSD, ALDOA, CTSB, PDIA3, HSPA8, ABCG2, PIR, SLC10A1, SDC2, HSPA5, APOE, CCND3, CALR, SLC40A1, RAC1, ABCC5, DNAJB9, IDH1, SULT2A1, PRDX1, INHBA, EGF, SLC39A8, LITAF, ATP2A2, SDF2L1, ENPP1, CALM1, MAOA, DUSP6, PNRC1, VEGFA, DPP4
